Source: Rummagene, which extracts columns of genes from supplementary tables. Genes are given as human symbols even where the study used another organism, and not in the table's order.

Genes (19): HSPB8 HSPH1 IL4I1 ETV7 GKN2 SAMD9L ACSBG1 DNAJA4 NXNL2 IFIT5 RBP2 MASP1 RSAD2 MRAP2 OASL BAG3 C8B DDX60 CKS2
Column: main.nxml--Gene_name
Caption: HSPD1, and HSPH1, were identified. Top 20 upregulated and downregulated DEGs are listed in **Table 3**  Top 20 upregulated and downregulated differentially expressed genes (DEGs) in the uterovaginal junction (UVJ) tissues containing sperm storage tubules (SSTs) in heat-stressed breeder hens-HSP25MASP1CKS2GKN2HSPB8DNAJA4NXNL2HSPH1BAG3C8BBG1RBP2DDX60IFIT5gga-mir-6556MRAP2SAMD9LOASLETV7RSAD2IL4I1

Genes (274): FGF13 NUDT13 FKBP4 EGR2 CLMN FOSB SERPINH1 TCP1 HSPH1 RXFP1 DHDH ST13 HIF3A CRYBA1 FEV POPDC2 SEMA3E PHYKPL NRAP MRAP2 LIPG THEM4 VRTN BTBD17 GDF2 HSPA4 NXNL2 MYBL1 GTPBP3 DNAJA1 R3HDML FBN3 RBP2 SLC26A9 NEU4 TERT SLC5A5 JMJD6 NR0B2 ANGPTL2 TESC GKN2 ATF7IP FGF16 SCN2B ADAMTS15 USP18 BTBD8 ZNF804B P2RX5 BRINP2 STC1 KLF9 RNF182 GMNN SLC1A4 OCA2 ACVR1C OLFM4 MYOZ3 CHRDL2 PPFIA4 DBX2 HSPA5 MYOC CA6 SLC13A2 P4HA2 KANSL1L DNM3 NBEAL1 HYKK PGGHG ACTA1 ETV7 COQ10B ASTL SARDH KLHDC8A PROM2 IFIT5 UNC79 HMOX1 SLC2A10 LGALS2 TRPM6 VWA2 STOML1 TRPC6 TFCP2L1 ST3GAL4 CLYBL APTX STK35 F7 TNFRSF10B PTGES3L CA12 HSPB8 SUGT1 HENMT1 LINGO3 TP53I3 CKS2 APLNR SQSTM1 SUGCT CXCR4 GLOD5 SAMD9L BCO1 CWH43 CLSTN2 RSAD2 ATP6V1G3 MTHFD2 NRIP3 DGLUCY DUSP21 GPX7 HOXD4 KIF26A STING1 HOXA6 PYURF NMRAL1 SNX10 AHSA1 FBXL22 MORN2 LAMB4 SRSF5 HSD11B2 TNIP3 SPINK4 DBNDD2 ENTPD2 ECH1 NFYA GRIA2 BAAT SULT1B1 MASP1 LONRF3 PCTP PRR15L GALNT15 MYH7 MMP11 SLC16A12 DUSP15 CFAP221 CIRBP XPO1 DNAJB1 C8B CSMD2 DNAJB6 DPP4 EBF4 KCNA4 SLC38A3 HSPA8 SLC7A10 DLGAP1 CAPS2 NANS MDN1 SLC5A8 TMX1 OASL PDIA2 CILP2 HSPA4L MX1 ADAMTS10 DNAJB2 KAT2A SPOCK3 MET PLEKHD1 ENDOU SLC41A3 DRC2 TMOD2 SRR IL4I1 ATPSCKMT LPAR2 SLC26A11 RASSF10 ABCC6 ADGRG5 HAPLN1 KRT23 CHRNA6 STIP1 NGF RGS2 ACSBG1 DNAAF4 HTR6 TLCD2 SPRY3 HSPD1 SLC16A5 APEH FKBP10 NTM MYLK2 C1QTNF8 COL13A1 PSPC1 DNAJA4 MINAR1 FAM13C GPX1 HOXB3 NME4 PYCR1 HOXA5 KCNB2 GPT2 RBPJL RSRP1 CNKSR2 PDK4 C3orf18 LHCGR ACP5 HNRNPD HSPA2 NPY1R GABRR2 KRT6A MFAP2 ARSI CELA1 DNAJB4 MYH15 TMEM98 KLHL41 IL7 C1QB E2F3 CHORDC1 PARD6A PER3 NEK2 IRF7 CCSAP BAG3 TAT CDC20B TMEM59L DDX60 HSP90B1 ARL11 HSP90AA1 KLHL4 MPP2 CLDN23 SYT12 HRH3 LRRC7 CPQ TMOD1 FBLIM1 XKR5 TBC1D1 MMP1 KLHL10 HYI SMIM18
Column: mmc1.xlsx-Table_S2-Unnamed_1

Paper: PMC10250161
